Paper: PMC10595530
Source: Rummagene, which extracts columns of genes from supplementary tables. Genes are given as human symbols even where the study used another organism, and not in the table's order.

Column: crc-23-0027-s04.xlsx-Sheet1-ligand
Caption: cells and the immunosuppressive myeloid cells were further assessed (Fig. 4D; Supplementary Fig. S9D; **Supplementary Table S3**)  Cell-cell interaction output T/NK vs. myeloid cells  Click here for additional data file
Genes (63): RPS19, PTPRC, CLEC2D, HBEGF, FASLG, CADM1, CD58, BST2, SIGLEC1, ADGRE5, APP, CXCL16, CCL4L2, SELL, SEMA4A, CD48, ALCAM, LGALS9, CCL2, GRN, ANXA1, TIGIT, ADCYAP1, MIF, CD40LG, IGF2, SEMA4D, BTLA, ICAM1, XCL2, PECAM1, TNFSF10, TGFB1, CD52, CD86, CXCL12, CLEC2B, COPA, ICAM3, SIRPG, CCL4, PDCD1LG2, ENTPD1, CD96, LTB, CD226, ALOX5AP, FAM3C, CCL3, HGF, CCL5, CXCL2, TNFSF12, CD99, NECTIN2, NAMPT, CD160, TNF, TNFSF13B, ARF1, SIRPA, XCL1, SPP1

Column: crc-23-0027-s04.xlsx-Sheet1-receptor
Genes (72): FPR2, LRP1, SORT1, P2RY6, XCR1, TNFRSF10B, SELPLG, TNFRSF14, CD74, KLRB1, CD40, SPN, MRC1, CCR2, ICOS, TNFRSF25, FPR1, PVR, SIGLEC10, C5AR1, PLXNB2, SLC7A1, CD28, CXCR3, DAG1, CXCR4, LILRA4, NOTCH1, CCR5, CD209, HAVCR2, TIGIT, PLXND1, CD55, CD22, HLA-DPB1, CLEC2D, FAS, NECTIN2, NECTIN1, PLD2, TFRC, LTBR, VSIR, CTLA4, SORL1, ALOX5, KLRF1, PDCD1, COLEC12, IGF2R, CXCR6, PTGER4, CD2, CD47, TNFRSF1A, HLA-C, ADORA3, SLC1A5, CD38, TGFBR3, CCR1, FPR3, RIPK1, CD44, TNFRSF1B, CD244, PILRA, DPP4, CRTAM, ITGAL, CD6

Column: crc-23-0027-s04.xlsx-Sheet1-pathway_name
Genes (22): CD226, CD99, PTPRC, CD86, SPP1, FASLG, TNFSF10, ADGRE5, BTLA, PDCD1LG2, TIGIT, SIRPA, GRN, SEMA3F, USP9X, ALCAM, TNF, CD40, APP, CRYGC, CD96, IGF1
